Paper: PMC7188780
Gene lists read by software from the paper's tables and supplementary files (Rummagene). Names were converted to human gene symbols, whatever the organism studied; row order is not kept.

Column: fvets-07-00150.nxml--Gene_symbol
Caption: ones (P < 0.05), but the levels of their expression were less than two-fold (**Table 9**)  Differentially expressed genes of innate and adaptive immune response pathway from chicken spleen tissue in response to feed treatments compared to controlCCR4CCR5CCR6CD14CRPCSF2IL4IL5IL13HMBSMX1JAK2TLR15
Genes (12): IL5, CCR4, CCR6, HMBS, MX1, CRP, CSF2, CCR5, IL4, JAK2, IL13, CD14
